Source: Rummagene, which extracts columns of genes from supplementary tables. Genes are given as human symbols even where the study used another organism, and not in the table's order.

Genes (95): ANP32E, SMC3, DUT, MMS22L, CTCF, ING3, ZW10, TRA2B, WEE1, ORC6, RAD50, BRMS1L, GINS1, EXOSC8, NUDT21, SRSF1, PRPS1, DCK, BARD1, TRIP13, MELK, NAP1L1, TCF19, DIAPH3, USP1, MTHFD2, PSIP1, DLGAP5, HMMR, E2F8, PCNA, MCM4, TOP2A, CDK1, UBR7, BRCA2, CDC25A, POLD3, ASF1A, SYNCRIP, PPP1R8, RAD21, RRM2, IPO7, CDKN1B, RAD51AP1, DEPDC1, UBE2T, NUP153, CBX5, EED, EIF2S1, ATAD2, TFRC, PDS5B, KPNA2, CCNB2, TIPIN, MLH1, BUB1B, XPO1, RFC1, MSH2, RAD1, TMPO, SMC6, HMGB3, AURKA, RACGAP1, LMNB1, BRCA1, EZH2, CCNE1, RAD51C, PRKDC, RFC3, HELLS, NBN, CENPE, MAD2L1, PLK4, PRIM2, RBBP7, SRSF2, HNRNPD, SLBP, CDKN3, LBR, LUC7L3, SMC4, NOLC1, HUS1, H2AZ1, DEK, DONSON
Column: EMS118408-supplement-Supplementary_Table_1_4.xlsx-Suppl_Table_1-Supplementary_Table_1
Caption: highlighted four subsets of genes showing similar expression dynamics across treatments (Fig. 3e and **Supplementary Table 1**)

Genes (20): MKI67, CHEK1, CSE1L, RPA3, SPC25, CHEK2, TP53, MYC, RPA2, MCM3, AK2, NUP205, STMN1, ORC2, NUP107, GSPT1, UNG, MCM6, GINS3, CKS2
Column: EMS118408-supplement-Supplementary_Table_1_4.xlsx-Suppl_Table_1-Unnamed_1
Caption: highlighted four subsets of genes showing similar expression dynamics across treatments (Fig. 3e and **Supplementary Table 1**)

Genes (12): CIT, PSMC3IP, CDKN2C, DCLRE1B, PMS2, CDKN2A, PPM1D, CDKN1A, KIF18B, HMGB2, PAN2, PNN
Column: EMS118408-supplement-Supplementary_Table_1_4.xlsx-Suppl_Table_1-Unnamed_2
Caption: highlighted four subsets of genes showing similar expression dynamics across treatments (Fig. 3e and **Supplementary Table 1**)

Genes (57): KIF2C, CKS1B, NME1, MCM5, MCM2, SPC24, PHF5A, RFC2, MXD3, NCAPD2, FASTKD4, DNMT1, SUV39H1, H2AX, PLK1, NOP56, UBE2S, CDC20, WDR90, AURKB, PA2G4, KIF4A, CDK4, CDCA8, KIF22, MCM7, POLE, POLD2, SPAG5, MYBL2, HMGA1, CDC25B, POP7, LIG1, ESPL1, RANBP1, XRCC6, SHMT1, POLA2, PTTG1, RAN, POLD1, TK1, PRDX4, TUBG1, RNASEH2A, DDX39A, BIRC5, CENPM, TACC3, POLE4, TIMELESS, SSRP1, DCTPP1, TUBB, SNRPB, LYAR
Column: EMS118408-supplement-Supplementary_Table_1_4.xlsx-Suppl_Table_1-Unnamed_3
Caption: highlighted four subsets of genes showing similar expression dynamics across treatments (Fig. 3e and **Supplementary Table 1**)

Genes (105): UHRF1, MAPK3, HSP90AA1, CDC25A, HMGB1, UPF1, MLH1, SUZ12, RGCC, NAMPT, TBP, CDKN1A, H2AX, THBS1, RUVBL2, ITGAV, HMGA2, CCNB1, MYBL2, NOTCH3, MELK, RPA2, E2F2, FEN1, LIG1, TFDP1, AKT3, CHAF1B, MYC, PA2G4, FANCA, PDS5B, ATR, GAS6, CSNK1E, PRKCA, MAP2K1, YWHAH, CDC6, SIN3A, HSPA8, RRM2, SMC3, TP73, UBB, CDK1, HRAS, YWHAE, FBXO5, FANCD2, GMNN, MAD2L1, CCNE1, MAPK7, EIF4E, MCM3, TYMS, RB1, HSPA5, GSK3B, CDC7, PIN1, NES, E2F1, HDAC2, TP53, H1-1, CUL1, NPM1, MCM6, LMNB1, HSPA1A, CIB1, RACK1, YWHAQ, MCM4, TOPBP1, UBE2S, BLM, CDC45, H1-5, CCNA2, EIF4EBP1, CLSPN, H3C1, CDK4, CHAF1A, EZH2, YEATS4, WNT1, BRCA2, RAD51, MSH2, CDT1, CDK2, CCND3, PRKACA, RBBP8, HSPA1B, HPRT1, WEE1, MCM2, FUS, KEAP1, SKP2
Column: EMS118408-supplement-Supplementary_Table_1_4.xlsx-Suppl_Table_2-Supplementary_Table_2
Caption: highlighted four subsets of genes showing similar expression dynamics across treatments (Fig. 3e and **Supplementary Table 1**)

Genes (105): UBE2C, NBN, PTPN11, PPM1D, HSP90B1, KIF11, SMC1A, KAT2B, DDB1, RPTOR, HUS1, PLAGL1, TPX2, DCTN6, SMARCC1, CCNH, ITGB1, BCL2L1, UBE2I, CENPA, FBXW7, SMAD3, HMGB2, CCNT1, HSPA4, CSNK2B, MYB, AURKA, MTA1, CSNK2A1, AURKB, ERCC3, GSK3A, CCND2, KAT5, STMN1, DICER1, CDKN1C, MCM5, MCM7, PIK3CA, TBP, MDC1, ECT2, PTTG1, BUB1B, HDAC1, RAD50, CDK5, RAD21, PES1, SMARCB1, TOP2A, GAPDH, NEDD9, HCFC1, ATF2, E2F3, RBL1, HSPA9, XPO1, SIAH1, CALM1, TRRAP, SMARCA4, NFKB1, AKT2, DBF4, CDKN2C, TERF2, CDK9, RHOA, PLK1, RPA1, E2F4, SIRT1, KRT18, STK11, PRC1, YWHAB, MNAT1, BUB3, RBBP4, RASSF1, CHEK2, DLGAP5, CUL4A, BIRC5, MAPK14, BMI1, TERF1, MBD2, KPNA2, RARA, CASP2, NEK2, PLK3, ARID1A, MDM2, RPS6KA3, RPS6KA1, PRKCI, MEN1, CDC16, MAD1L1
Column: EMS118408-supplement-Supplementary_Table_1_4.xlsx-Suppl_Table_2-Unnamed_2
Caption: highlighted four subsets of genes showing similar expression dynamics across treatments (Fig. 3e and **Supplementary Table 1**)

Genes (106): PML, NOTCH2, HSF1, CYLD, DUSP1, CSNK1A1, SOX4, MRE11, CAMK2G, PRKCZ, KRT8, PPP2R1A, ERN1, BECN1, RUVBL1, HGF, ROCK1, BUB1, TLK1, E2F5, BTG2, CDC27, CHFR, HDAC3, ATM, NUMA1, PBK, MDM4, CCNA1, ING1, HTATIP2, CDC25B, MKI67, GADD45A, PRKAR1A, CDK6, MED12, APC, RBL2, TUBB2A, PRKCD, CENPF, PMS2, PRKCE, BCR, MAP2K6, TTK, SKP1, NCOR1, CDK8, CDKN1B, TGFB1, DYNLL1, MTOR, RHOC, PRKCH, PRKCB, FLNA, HOXA9, ILK, PPP1R15A, YWHAZ, SRC, CLTC, SIRT2, NOTCH1, TSC2, KIF2C, FZR1, CCNG1, CHD4, RPS27A, CDKN2D, SMARCA2, AHR, MYH9, ANXA1, CDC34, CTNNB1, ING4, DAXX, RAD17, PPP2R5B, TGFBR1, NEK6, CDC20, LATS2, COPS5, MAP2K2, PAFAH1B1, RICTOR, PRNP, UBC, TXNIP, FOXM1, KDM1A, EHMT2, RPS6KB1, PSMD9, YWHAG, PRKAB1, MUC1, PIM1, TSC1, DDIT3, PRKCQ
Column: EMS118408-supplement-Supplementary_Table_1_4.xlsx-Suppl_Table_2-Unnamed_4
Caption: highlighted four subsets of genes showing similar expression dynamics across treatments (Fig. 3e and **Supplementary Table 1**)

Paper: PMC7610558
